Paper: PMC8185210
Source: Rummagene, which extracts columns of genes from supplementary tables. Genes are given as human symbols even where the study used another organism, and not in the table's order.

Column: fcell-09-679662.nxml--m6
Caption: regulate multiple neuronal developmental processes and functions in mammals. We summarize these findings in **Table 1**  Roles of m6A modification in neuronal development and functionsMETTL14YTHDF2FMRPMETTL3ALKBH5FTOYTHDF1YTHDF1, YTHDF3PRRC2A
Genes (8): FMR1 METTL3 PRRC2A YTHDF2 ALKBH5 METTL14 FTO YTHDF1
